Paper: PMC9345398 (part 2 of 14)
Gene lists read by software from the paper's tables and supplementary files (Rummagene). Names were converted to human gene symbols, whatever the organism studied; row order is not kept.

Column: CTM2-12-e886-s009.xlsx-Hamster-Target_Gene
Genes (1940): MSANTD2, PCDH17, RNF111, CACNA2D3, ASIC2, HMGN3, DSCAML1, KCNMA1, BCL11B, LMO4, CPSF1, CPEB1, SMAP2, STRN, TALDO1, HERC4, CNR1, SPCS2, LRRC49, ATP13A1, FTO, SUB1, EXOC4, UNC5A, RPL10A, NKAPD1, UQCRQ, NLGN1, SLC6A1, DHX9, GNB2, COPB2, CAMKV, USP8, NCOA1, MATR3, SEL1L3, NTNG1, GPATCH2, BTF3L4, STMN1, NFKBIL1, RASGEF1A, DCAF7, UBN1, EIF3L, RPS27L, DNAJC6, ZNF606, RPL10L, GIGYF2, UQCRB, CELSR2, ELOVL5, IBTK, DCLK1, SLC25A3, HLTF, UBE2N, CHN1, SCN4B, LUC7L3, GSE1, STAG2, KLF3, SRSF3, PRPF38B, TBL1XR1, MYL6, TNRC6B, IMPDH2, PPIB, PRR7, BRINP1, SPTBN4, POR, UCKL1, SUSD6, GLRB, DNAJC19, TIMM8B, DPF1, SOS2, CELF2, ZBTB7A, SYT14, PHYHIPL, SLC1A2, DVL3, VTI1A, DNMT3A, TVP23A, HYPK, PUM1, TMSB4X, PBX1, FNIP1, RFX3, NRGN, CDH8, PLAA, TBR1, BTAF1, MARK1, SLC35B1, PIK3CA, MACROH2A1, FBN1, SNX1, LRRK2, FOXP2, ROCK2, MIB2, PIP5K1B, SGK1, PDCD4, LRP1B, ACSL3, REV3L, RUNX2, GNAI2, ITFG1, ARL15, CAPZA1, RPS18, SEC11C, SNAP25, SLC22A17, SERBP1, HMBS, EED, LIN7C, SELENOS, STOX2, APPBP2, SLC4A7, SNX12, DYM, WDR13, BDNF, ADGRB3, CDK12, UBE4A, NDUFS4, RARB, CDC42, MYO5A, POLR2B, DLGAP3, CTTNBP2, LRRC4, SRRM4, AHI1, LMO7, ENC1, ARL6IP1, LAMTOR4, FOXP1, RPL23, EEA1, ST7, SLK, SAMD4B, CDK14, EML5, TM9SF2, PPM1B, ADD3, DYNC1H1, GRM7, KDM5B, HERC2, PCBP2, ADGRB2, ROCK1, RPS3, SCN2A, GRIA3, PDE7B, HNRNPC, SYT4, LRRTM1, PTP4A2, PSEN2, GCC2, TUBA4A, RERE, ANKIB1, RNF44, RBFOX1, FHIP1B, RPS13, PPID, PDZD2, DCTN3, TUBB2A, CDH10, CAMSAP2, RAB24, HNRNPR, NUCKS1, NDUFV2, HOMER1, FRMD4A, UBE2B, SFPQ, NRXN3, MGA, ATG101, ST8SIA3, ABR, SRRM2, SLC35F3, ONECUT1, NR4A2, RPS11, PPP4R4, RAB15, BEX3, RMND5A, ATP2C1, SLC8A1, STK39, SNX10, MTDH, PBDC1, PPP2R2A, ADNP, CUL3, BTBD6, TUBB4B, EXOC6B, SGMS1, TBC1D8, ZFP91, PDLIM7, EHMT1, TCERG1, FBXL6, MON1A, MAML3, H2AJ, PFN1, GAP43, ZRANB2, RPS6KA3, HNRNPDL, DYRK1A, STT3B, CA11, CNTNAP2, VIRMA, PDE7A, SCAP, ZSWIM8, PAK1, ZFYVE9, GNA11, NALCN, SNRPA, PPP2R2B, TM2D3, HNRNPA2B1, PDIA3, MFN1, RHOT1, HSP90B1, SLC25A4, G3BP2, ARHGAP32, KCNC4, SLC20A1, CAMTA1, PLEKHA5, SGIP1, RBM4B, TMEM223, PSPC1, DDX41, USP47, MYL6B, BOLA2B, R3HDM1, RNF10, PPIL4, TIMP3, RPS9, PDCD6IP, ARF1, LRRN3, CTCF, TMEM33, ECPAS, INTS8, KCNA3, RAB5C, DDX39B, PDLIM1, ERBB4, CXXC4, KLHL32, EIF3M, TSPAN3, TMEM59, ABCB7, UGCG, FBXO11, HIGD2A, TUT4, DAD1, POGZ, ELAVL4, CNOT12, TRIM2, AP2S1, EHBP1, PGRMC1, YTHDC2, TUBGCP5, RBM26, PSMD2, RNF145, COX6B1, MAP6, NASP, THAP4, LAMTOR2, MANF, CADM1, CDC40, TXLNG, JAZF1, IFT122, KIF5A, RPS4X, AZI2, KATNBL1, ING3, HSPA5, BZW2, SRPK3, RAB9B, HIPK3, YTHDF2, ST7L, MDGA2, NEFM, ATP2B1, CACNB2, YME1L1, NUP93, GMDS, PGM2L1, RPS15A, HNRNPL, WASF1, BTG1, SYNGR3, PHF20L1, ING2, JARID2, GDF1, B3GAT2, SEMA3A, NRIP1, SNURF, FBRS, YTHDC1, SMC5, DNAH2, FAM162A, METTL16, PIN4, FAM193A, NCAM2, MRPL16, CCDC88A, ATG3, ARHGEF12, RAB5IF, ACACA, TAF9, MIPOL1, TNRC6C, NFIA, FKBP2, AKAP11, GRM3, LIN54, KLHDC2, PSMA7, RPL3, CHCHD10, MKRN2, CHMP4B, CCT6A, RANBP6, KIF21A, KCNH2, CALY, CADPS, ARID4A, PSMD4, LSM7, CREB3L2, TTC9B, KSR2, EGFL7, RAD21, GRIA2, CHMP2A, CNPY2, AMD1, ABI2, SAT1, NCOA7, ARL8B, EGR4, RDX, GABRA3, PABPN1, ATP1B1, PDE4B, CPE, PCDH1, SBF2, PSMD7, RUVBL2, YIF1A, SRPK2, TBCA, MAT2A, SOX9, ETFB, FBXW7, HCN1, PDS5B, BTBD3, SYT17, RCAN2, CCT7, ABHD17A, KRAS, ZCCHC14, KCNIP4, PSMD14, ZNF32, CCDC85B, S100A10, ACTR3B, SPRY2, ZNF407, GLRX2, KCND2, USP9X, NEDD8, EFNB2, RPSA, PTPRD, WAPL, DGCR8, PKP4, PTPRA, HNRNPF, ITPR1, TRAPPC5, AHCYL1, NRTN, PIK3CB, ETV1, PSIP1, CFAP36, ZNF281, GAD1, FBLL1, PLK3, STXBP5L, SLC38A2, SH3KBP1, MED1, MIF, NSD2, BTBD10, CDH18, CELF1, HS3ST1, IGF1R, CERS6, LAMP5, CTNNA2, UBE2D2, SCG3, SLC2A13, MNT, SPIN1, TRIM28, PDE4D, SYT1, DHX36, EIF2S2, CCT4, FBXL3, PEG3, NDUFB4, RBM15, DLGAP4, PIK3C2A, RBMS1, RSBN1, KLHDC9, ME1, ARPP21, DCAF5, CNOT3, FNDC5, GABRG2, SLC25A28, SRRM3, TMEFF2, ASXL3, CTNNB1, RBM24, NOMO1, RUFY3, ABCB4, TBPL1, TSGA10, IGIP, AP2A1, EEF1A1, GPD2, RBM17, RNF181, ANO3, MBD6, BCLAF1, UBE3A, RAB2A, SUCLG1, BCAS3, PRICKLE2, PPT2, RPL18, NPTN, FIP1L1, RGS7, SLC30A3, FAM120C, TAOK1, SRPRA, PRKD1, USP13, JDP2, BMI1, UVRAG, POP7, NLK, ATL1, CLPP, MEA1, ABCC5, DMXL2, TRPC1, CECR2, SYNJ1, LMO1, NDUFA13, CLASP2, CEP290, CNIH2, OSBPL1A, MED13, MAPK6, TM6SF1, SMAP1, CLCN3, DPCD, TBC1D15, MAP2, ARFIP2, GPHN, SLC71A1, VMP1, CCT2, BTG2, PDCD10, RUFY2, WWOX, PAPOLG, KHDRBS3, FBXW11, RPRD2, ANKRD17, CHIC2, FAR1, CSNK1G3, CUX1, FEZF2, EGR1, PRPF31, NEUROD1, SCN3A, IMMT, TARDBP, NAV3, HDAC2, ZBTB38, VPS54, CLIP1, EGR2, NOL4L, PLPP3, CEP112, EPHB6, HINT1, AGBL4, NDUFS1, MCTP1, PUM2, CEP83, NCAM1, KIAA1549L, THRA, MAP3K1, NIPBL, EMSY, FOSL2, CAMK2N2, TRAPPC3, TOX3, TEX15, NR4A3, NSF, FAT3, PA2G4, NDUFS3, SSBP2, HINT2, ATF7IP2, FCHSD2, TLK2, SLITRK5, TMEM39B, ZDHHC17, HS6ST3, LGR4, RBM3, MORF4L2, EMC6, TM9SF1, ID4, HTRA2, NDUFB7, CACNG2, IQANK1, CYP2U1, RNF130, DDX31, ERI3, RAB28, DHX15, CLIP3, GOLGA7, SNX27, KTN1, RIOK3, DENND5B, JAKMIP2, RNASEK, JPT1, ALCAM, MRPL38, SNRPD2, DNAJC21, GABRA2, RAPGEF6, STUB1, AAK1, SON, MT2A, PCP4, CTDSPL2, EGR3, ATR, RBBP7, MTF2, HSPA4L, CACNA2D1, GRIA1, BABAM1, PRPF39, RPL34, EXOSC4, TSHZ1, ZC3H15, SRSF11, ZNF608, RTN3, RPL7A, FMN1, UCHL5, LUC7L2, MKLN1, BCL6, INO80B, STIM2, CCNT2, BLVRB, UBA2, HS3ST4, KCTD1, EEF1B2, PFDN2, PSMD1, CNOT2, NELL2, CACNB4, WDR33, DDX24, CELF6, SNRPB2, THUMPD3, TUBB4A, SSR3, TOPORS, KIF22, USP37, TJP1, TESK1, RGS2, DDX1, THRB, RPS27, DNAJC7, HMGCR, CXXC1, FAAH, HSPA4, UBXN1, P4HA1, AASDHPPT, CITED2, MAFG, FASTK, HSPA9, FOS, PHOSPHO2, PRRC2A, MTA1, OST4, ARGLU1, TANC2, CACNA1I, SYVN1, UBL7, BCL11A, STAU2, PCCA, DDX5, KCNH7, SYNCRIP, TUSC3, TSPYL2, MMP16, CDC5L, NSD3, GPR22, HLF, DNAJC2, VPS35, ADGRL3, TCEA1, MAGI1, UBA52, FOXN3, PPARGC1A, TMEM63B, RPL39L, FUBP3, GNG13, GPC6, ZFHX2, ETF1, POMP, RAC1, GLG1, RALA, PDPK1, CHD8, LRRTM4, MRPL51, TXNL1, STAG1, ENOX1, PHF14, GPR85, IER5L, KCNA2, KCTD16, MXI1, DNAJA4, RPS10, MAP1LC3A, TAF10, CAPRIN1, PSMG2, SLTM, ACTB, AGFG1, LHX2, PPP1R10, SECISBP2L, MAGED1, RPL36AL, IQSEC3, WASL, ABHD17B, SKIC2, PDZRN4, KLF6, EMX1, MED12L, SLU7, ZNF664, CDC16, PPP3CB, ZMYM2, RPL26, TCF25, HOOK3, RBM5, TMEM60, MAPT, ZNF609, TOGARAM1, KRR1, DSCAM, PSMD11, ASTN2, GLCCI1, MED8, NENF, GGNBP2, RAB1A, UNC79, ELL2, SKIL, GABARAPL2, SORCS3, MORC3, RBM45, CLK2, RAB33A, MEF2D, KATNB1, TBC1D19, GTF2F1, RING1, SPCS3, RNF19A, TCF4, SEC11A, SATB2, APPL1, RASA2, RYBP, RAP1GAP2, PSMC1, AGAP1, MPHOSPH9, CDKAL1, MRPS24, MAPK8, MED14, FGF9, ADRM1, GRIN2B, SNX3, TUB, CAMK2G, DOCK3, INTS1, HSPA8, STXBP5, NRN1, ZEB2, DOCK4, DNAJB14, NUFIP2, BTBD9, CSNK1A1, MICU3, SMARCE1, FGF12, SMARCAD1, ETNK1, RFX7, CWC27, SUZ12, VSNL1, EXOC5, COX20, BCL2L1, OLFM1, EMX2, MED13L, VEZF1, CFL1, JAK2, CLCN4, B3GAT1, HIP1, ATRX, ZBTB18, SEMA6D, PLXNA2, NSD1, FBL, SEC62, CNKSR2, ARFGEF2, ZFAND5, SETD5, PSENEN, NR2F1, DOCK10, HIVEP2, HNRNPD, LRRFIP2, GALNT2, AFTPH, TAGLN3, NDUFS8, PTN, CUL2, HTR2A, GSK3B, ORC4, RTN4, TMEM151B, MRPL14, UBE3B, KCTD9, ACAP2, WAC, AGGF1, ASAP1, SF3A3, BMPR2, CDH11, BTG3, SPPL2A, BUB3, SUN1, INPP4A, EIF3H, SLIT2, CUL9, TSR1, HDAC5, CPEB4, SNRPD3, FBXL15, OAZ1, HDGFL3, ADAM23, RPS5, ATP2A2, TMSB10, U2AF1, DIAPH2, EXOC7, RICTOR, EFR3A, UBB, RPS8, SMARCA1, OBSL1, COX14, MVB12B, EEF1A2, ABI1, ARK2C, CAP2, LIN7B, EMC7, SEC61B, NAP1L1, KIRREL3, COX8A, CNOT7, EDEM3, NUDC, GNPDA2, CHPF2, PIGF, MRPL15, MSL1, USP34, SPRED1, CSTF3, GTF2H5, FAM53C, NBEA, HMGB2, MPC2, BRD10, ARPC2, PRICKLE1, RPL24, GABRA1, DPM3, SYNGR1, SPTBN1, XRN2, ARL8A, CCDC47, TFIP11, ATP6V1B2, VDAC2, DNAJC1, VKORC1L1, NCKAP1, EPC1, NDUFA12, UBE2Z, VPS13B, NDUFB8, N4BP2L1, PTMA, ZC3H7A, HNRNPA1, PDSS1, ZDHHC9, HUWE1, TENM4, CDK17, PRDX6, NRG1, LEMD3, CALM2, ANK3, FBXO21, RAPGEF4, ITSN2, CDK13, PTPRK, CAPZB, SRGAP2, SOBP, SLMAP, SORL1, CKS2, CASK, BNIP3L, GABRA4, PAXBP1, DUSP1, CLK1, EIF2B4, RPS12, ZC3H4, LRRC59, PNN, NECAB1, C1QL3, EVI5, SNX13, UBALD1, PAIP2, PAN3, KIF1A, AUP1, SSX2IP, KCNA1, DMXL1, BBS7, PPIG, GABRB1, CGGBP1, FDPS, ELMO2, GRIK2, LPGAT1, TTC1, RALGAPA1, UBR3, MAP1S, ATRIP, RAB5A, NPRL2, FOXG1, NEUROD6, KPNB1, JPH1, ILK, KCNV1, ELAVL2, PNPLA8, PRKAR1A, MAX, PURA, RAPGEF2, MTSS1, EEF1AKMT2, NOL4, WDR7, TUFM, CEP57, DNAJA2, NPAS4, PLXNC1, RAP1B, CHTOP, DNM3, PPME1, NEGR1, LSAMP, MED29, CSMD1, RIC8B, SDCCAG8, NTRK3, MGAT4B, TPR, MYCBP2, RAP2B, DYRK1B, PSMA6, CCK, TCEA2, PPP3CA, PTPN4, DCC, MRAS, VAMP2, PARD6A, KCNH1, CSNK2B, PFKL, PLEKHA1, XPO1, CLTC, CYLD, KCNC1, TMF1, GADD45A, NPAS3, RPL9, GPR162, UNC5C, SF3B2, HPRT1, CDH9, RASA1, RIMBP2, FAM193B, GABRB2, SAMD1, GOT1, ZMYM4, GAPVD1, KMT2E, MBNL2, AK5, ELMOD1, YJEFN3, MAGOH, HERPUD2, GPATCH8, UBR5, ZNF207, PEX5L, PIANP, SEC24B, ZFX, NYAP2, NAA38, UBE2M, RPS27A, ABCA5, CXCL14, SEC61G, FRMD5, TOMM7, NTRK2, ATP1A1, RORA, MRPL21, KLHL15, BRINP3, MRPL55, ASCL1, TENM2, CDC42BPA, RAB11A, MEX3C, EFNA5, ARIH1, SNRPG, REV1, CAMK2B, ENY2, LAMA4, SLC71A2, GPR158, LPIN2, RPL12, NAA10, VSTM2B, PTCHD4, SLIT1, PPM1G, DNAJB5, MKRN1, PRDX2, FUS, LARP4B, HECTD1, PAK5, ATP8A1, BRPF1, MRGBP, MAST2, TMEM147, UBE2F, PDE8B, CHL1, TOB2, PTPRZ1, PARP8, PHIP, STMN4, SST, DCAF6, IL1RAPL1, SLITRK2, CKB, SRPK1, PRIM2, RAD50, CDH12, SLC16A10, COX5A, RPS15, DHX29, RBX1, PCMT1, CADPS2, THSD7A, IMP4, RNF115, MZF1, CREBBP, ATXN1L, MAN1A2, NRG3, PCNP, RETREG1, ADIPOR1, PFKFB3, CBFA2T2, NAA50, TOP2B, PGP, CHID1, FLRT2, CSRNP3, DMTF1, IFT88, ADGRL2, LNPK, PCDH9, RASL10A, VPS28, ARF4, WDR47, PRELID1, CSDE1, HECTD2, QRICH1, PSMB4, NFIX, MAP2K5, PCM1, SNX25, GOLPH3, NRXN2, ZFPM2, DROSHA, PPP2R5E, RPL32, NREP, PLPPR4, FTH1, PIK3R1, ELOVL4, DNAJB4, NECAP1, ERC2, MYRIP, RBFOX3, HECTD4, HNRNPU, ZMYND11, N4BP1, RIMS2, RAD23A, KIF1B, NDUFS5, IVNS1ABP, ARF3, SMG1, EIF3J, BZW1, FUBP1, FLRT3, PHC3, RCN2, TAFA2, THOC1, HIRA, SOX5, HSP90AB1, ANKRD9, ARHGAP21, SLC44A1, ALAS1, DPP10, RAP2C, CITED1, CUL5, RPL30, PTEN, SUGT1, MIER1, TECR, EXOC1, RGS6, CD47, RNF103, USP12, WDTC1, PAFAH1B1, CNOT6, NUAK1, DYNLRB1, AHSA1, B4GALT2, TRIM44, YWHAG, IGF2BP3, DDRGK1, FYN, RALGAPB, SLIT3, PAK3, SYP, AKIRIN2, ARPC5, ARFIP1, PSMB7, REPS1, TENM1, RAB10, NDUFS7, SNTB2, NPEPPS, HELZ, DLG2, UROD, CACNB1, SRSF10, SREK1, EP300, CREBZF, HYCC2, UTP18, CIT, SLITRK3, DCTN1, ZBTB20, SCG2, WRNIP1, MCM3AP, MAGI2, SMIM18, PLCB1, DDX46, JUN, ACTL6B, RNF208, ADK, CAMKMT, SMC3, PTPN23, SPARCL1, RABGAP1, PPP6R3, FBXO2, PPP1R3F, PTPN5, ADAM10, KLHL29, MYLIP, PPP4R3A, RANBP2, OLFM3, CDK5R1, KMT2A, CREBRF, FXR1, CNOT10, AIP, KIF2A, SLC4A10, IFT172, SYN1, RAB3C, ITM2B, HNRNPK, PACSIN1, FASTKD4, KDM6A, PLK2, RBM14, TSPAN7, BMAL1, MTCH2, MAPKAP1, PCDH7, PCDH10, ZDHHC21, IGSF21, MMD, FANK1, PRDX4, FNDC3B, TMEM158, ATP2B2, CACUL1, HNRNPM, PCDH8, SNX17, DPYD, RPL36, ZCCHC17, TAF4, ZFR, TTBK1, TUBG2, YIPF3, BAHD1, NDFIP1, KIF5B, CA7, RNPC3, PAIP1, MALSU1, ARF5, MAP4K5, DPP6, PSMC6, RPL5, EIF1B, SMPD3, INTS6, VCP, SCHIP1, ELK1, TESC, CHP1, TMEM183A, NXPH2, MBNL1, SMCHD1, WDR26, POLR3C, NAB1, NSFL1C, EIF4A2, PSMD6, TCAP, WDFY3, CSGALNACT1, ROMO1, NDUFB11, ANKRD12, MAP4K4, CBX6, CNTN1, MLLT3, ATP6V1G1, APOE, DYNC1I1, KIF5C, TTC7B, RC3H2, N4BP2L2, TUBB, YPEL5, SLF2, TNRC6A, ATF4, UBR4, ESF1, PLEKHO1, FIBP, FEZ1, CNTN3, KCNB2, DPYSL2, ATP13A3, LDB2, SENP6, ZNF804B, PNISR, NDST3, FAM13B, STMN2, LMO3, ZBTB4, AKAP6, GRID2, MAP7D2, LENG8, GTF2H4, ZC3H14, VPS13A, FAXC, CA10, QTMAN, HNRNPH3, PPP2R3C, DGKB, COPS6, ZMYM3, WDR44, BCS1L, CACNA1D, NACC1, PCSK1N, DOCK7, MRPL39, AKT3, PKDCC, BRD4, HMGN2, OPCML, TGFB2, ATP11B, FGF14, ZNRF1, SCN8A, TNPO1, DLG1, STX1B, CXXC5, MTM1, DAG1, KIAA0825, SNCA, BRD2, NEDD9, KLHL2, MAPRE2, UQCRC1, ACVR2A, KLF9, ARFGEF1, PHACTR1, FAU, XKR6, PPFIA2, TNFRSF25, CYFIP2, PSME4, HSPH1, MSH2, ASCC3, PSMA5, THOC2, MARK3, DGKI, TIMM29, TMEM184B, TTC28, KALRN, MAPK9, PIAS2, NPTX1, SERF2, GNAS, ACOT13, PPIA, CLK3, RAB3GAP1, PPP1R21, ELAVL1, KCTD6, ATP6V0C, GPX1, CPSF6, SRP72, DICER1, LRRC4C, SAMD12, CCNL1, HK1, NCOR1, ATP8B2, ERP44, SNX2, TIMM10, PJA2, CNOT4, CHPT1, COPS2, ARID1B, MECP2, KIFAP3, MAP1A, TOP1, EIF3D, CWC15, CCT5, AK1, GIGYF1, RAB11B, BRD1, RNF123, PTOV1, BIRC6, SLC23A2, CUEDC2, NFIB, CAMK2N1, JMY, SMARCD3, FH, CLTA, PFDN6, TASP1, UBA1, PRPF3, TM9SF3, MPPED2, MSRA, PSME2, SPTAN1, NR1D1, WDR5B, TMEM145, EDIL3, SCAPER, CCDC25, KPNA4, APP, PCDHAC2, TRIM3, DACH1, MEF2C, TSC2, TPT1, SEZ6L2, ZCCHC7, SF3B1, PEX14, KCNA4, FBXL20, PGBD5, RPF1, KCNN2, PRMT1, CPEB3, KAT8, DAB1, PPP4R3B, VAPA, MTPN, RASGRF1, RUNDC3A, ARB2A, YPEL3, BHLHE40, NRBP1, OTUD4, PPIP5K1, DIS3, MYH10, BTRC, RSRP1, PHLPP2, SSBP3, JADE2, CLK4, RNMT, EIF3G, MACF1, TBL1X, YAF2, GNAO1, RALGPS1, PPP1R12A, ANKRD28, ZNF513, HPF1, ADGRL1, COPB1, TRPM7, PCBP4, PIAS1, TIA1, NDUFA7, SRSF7, EPHA7, KCNK12, FRG1, VDAC3, IP6K2, AEBP2, OSBPL8, CKMT1A, ENDOG, ATE1, NDUFA11, MSL2, EPHA5, SLC49A4, RTF1, WSB1, SLC12A2, RAB11FIP2, B3GALT2, UBE2L3, PRPF40A, PFDN5, SLC39A3, RYR2, RAP1A, RPS19, ARID2, TFG, PGRMC2, ARHGAP5, DMAP1, CLPS, YLPM1, SRSF4, C2CD5, ESRRA, EMC9, KPNA6, SF1, NF1, PTPRS, RBPJ, HSF1, UBE2V2, EFNA3, RCE1, NAE1, CHD6, PSMC4, DUSP6, PSMB1, RBFOX2, PCF11, PRP4K, SLC7A14, TOB1, CRYAB, NEUROD2, UPF2, SNCB, POLR2L, TAF5, LMBRD1, ARID5B, RASAL2, MT-CO1, SNRPN, UQCRFS1, HSPBP1, GLS, SNAP91, SPEN, BAG4, HACD3, SRSF9, CCS, LRRTM3, MAP3K2, BLTP3B, TLK1, EPHA4, RRAS2, CTNNBL1, SORCS1, CAPRIN2, TRIM9, KRTCAP2, HERC1, NKAIN2, NAA20, PPP2CA, CSE1L, XAB2, FAM120A, CCT8, ATP6V1A, SMAD7, CEP85L, EXT1, ERGIC2, UBR1, LCORL, UNC5D, NDUFA8, PTPRG, PTBP2, SOCS7, UBE2I, ZNF711, CNTN4, EIF3E, CSNK1E, MLX, STRBP, CADM2, VPS13C, RCOR3, MAPK1, RGS4, TCF20, RPS23, DAZAP1, SMARCA5, PSMB6, ATXN2L, HACD2, SRSF5, PSMC3, HECW2, BLOC1S1, DZIP3, UHRF2, PCSK1, SEM1, COPS5, FAF1, GABBR2, SLITRK4, ARAP2, NDUFB9, TSG101, PSMB2, GPSM2, MDH1, TMEM132A, SRRM1, GRIA4, CCSER1, KLHL28, XPO7, MIER3, C1QTNF4, SESN3, FXR2, ATL2, FAM168B, LGI1, CNTNAP1, GLYR1, VPS50, PAPOLA, TAOK3, EIF5, TRIM33, SGCZ, TIMP2, OTUB1, NECTIN3, USP1, OLA1, ZFAND3, SPARC, BAG6, SIK3, ATF2, SCAND1, PKNOX2, TMEM208, SETD2, ZRANB1, PLCB4, USP14, SNX14, CAMK1D, TIMM13, TMBIM4, PPP1CB, SLC4A3, PFDN4, RUNX1T1, TLE4, INHBA, PRKCI, UBA5, MEIS2, BRI3, CAMKK2, RBM27, SMDT1, ZBTB16, GADD45GIP1, RPL37A, USP33, NTM, PRKAR2B, TFDP1, GPM6B, DSEL, YWHAE, ZBTB35, VPS51, INTS2, LINGO1, S100A1, ANKRD40, GNL1, RALBP1, RPS16, PITPNB, RSF1, CLINT1, ARL4A, OMG, ZNF706, UBE2E3

Column: CTM2-12-e886-s009.xlsx-Hedgehog-Regulatory_Gene
Genes (403): CNBP, ZNF3, CREB1, CREBRF, SREBF2, PIAS2, THYN1, MAF1, ZNF652, FOXJ3, TMF1, ZFHX4, ZNF350, SP4, CIC, TFAP4, GLMP, GLIS3, GTF2I, ZNF770, TOX4, CREB3L2, NFYB, UBP1, IKZF2, ID4, ZBTB46, SMAD4, PATZ1, MLLT10, ZBTB43, MYT1L, PRDM4, CREB5, CPEB1, MEIS2, BAZ2B, ZNF654, TOX2, THAP5, SON, ZFHX3, ZNF705D, ZNF385B, BCL11B, SP2, ZNF710, PMS1, ZBTB26, SETDB2, NRF1, ARID2, ETV3, SOX5, ZMIZ2, TOX3, SMARCA1, RCOR1, SMAD5, USF1, ATF2, ZBTB25, GON4L, E2F3, FOXJ2, PURA, TCFL5, ZIC4, CEBPA, FOXP1, LEF1, ZNF341, PPARD, ZFPM2, TULP4, STAT3, ZNF827, ZBTB40, TSC22D1, NPAS3, NR6A1, MTA3, MAX, ATF7, SMAD3, ZNF407, AFF4, NFIA, ZBTB16, JARID2, ZBTB24, TCF7L1, UBTF, TCF7L2, ZNF18, MYT1, RUNX1, ATF6, ZNF771, ESRRG, GLI2, ZNF48, TADA2A, RFX2, CCDC88A, PHTF1, NR1H4, MEF2D, PRDM2, DBX2, SOX4, SMAD1, ZNF32, CDC5L, ZMIZ1, PURG, ZNF142, BAZ2A, CAPN15, SUB1, NFRKB, ZNF831, HMG20A, GMEB2, ATF1, CIZ1, BACH1, ZSCAN25, TSHZ1, PBX1, ZKSCAN1, BCL11A, LRRFIP2, ZNF335, ZNF189, TCF4, IRF9, ETS1, SMAD2, MBD2, ZBTB18, SETBP1, MKX, GTF3A, ADNP2, SNAPC4, LYAR, ETV6, NFE2L2, SMARCAL1, NR4A1, ZBTB38, RBPJ, MIER1, TP63, KMT2C, STAT1, ZNF644, RFX3, PBX3, KIAA1549, MTA2, ZNF248, ZNF280D, MXD1, ZBTB34, ATMIN, GPBP1, ZNF143, CTCF, BLZF1, NR3C2, TFAP2D, HMGXB3, NPAS2, ZBTB10, AHCTF1, ZNF395, JAZF1, ZNF274, ZNF706, HLF, PGR, GPBP1L1, STAT2, ARID5B, ZNF219, IRF2, DNAJC1, ST18, TFB1M, ZFP91, ZNF286A, ESR2, ZNF821, FOXO3, THAP2, PAX7, CSDE1, ZGPAT, ELK1, HDX, TTF1, HMGXB4, ZNF879, ETV5, AFF1, NFE2L1, TCF12, CUX2, CSRNP3, ZNF592, DUXB, POU6F1, ZFP90, MITF, ZFX, NR4A3, TFEB, HIVEP2, GATAD2B, TBX15, NCOR1, NR3C1, AHR, ZKSCAN5, ARNT, RFX7, NFATC3, THRB, NKX6-2, FOXO1, BMAL1, ZNF75A, ZFP62, ZKSCAN2, YEATS4, ZEB2, ESR1, PRDM11, XPA, BCL6, GLIS1, MYEF2, RUNX2, GABPB1, ZNF521, PLAG1, LCORL, PAX5, AEBP2, ZNF397, ZNF507, ZNF704, ZNF16, ZBTB20, POU2F1, HMBOX1, ZNF326, ZNF608, TEF, MTF1, DNAJC2, CAMTA1, RORA, EBF1, ZNF462, PIAS3, ZNF318, CUX1, KLF12, RARA, KLF3, HIF1A, SOX6, NEUROD2, ZNF385A, RORB, NR1D1, LIN28B, ZNF711, BATF3, ESRRB, TAX1BP1, BCLAF1, PLAGL1, YBX3, STAT5B, NR2F1, ID2, ZNF800, MLXIP, DACH1, ZBTB47, PKNOX2, TSHZ2, RLF, DMTF1, PAXBP1, GABPA, MYSM1, TFCP2, POU6F2, MEF2C, PRDM16, TCF25, MGA, CREBZF, SATB1, PIAS1, ZNF398, ZNF23, SMARCC1, CARF, TEAD1, AFF2, HMGB1, ZNF609, SP3, ZBTB44, LHX2, ZNF362, NFKB1, VEZF1, ZNF236, GMEB1, PROX1, ZSCAN21, MXI1, NCOR2, YBX1, ZHX2, RELB, RFX8, RXRB, ZNF622, L3MBTL1, CLOCK, ZNF251, NFYC, HIVEP3, TULP3, TSHZ3, POU2F2, ERF, ZBTB1, ETS2, ARID1A, SMARCC2, NFIB, MEF2A, PBRM1, ARID4B, TRPS1, ZBTB11, ID1, THRA, ETV1, ZNF496, GLI3, AFF3, NFIC, RCOR2, RARB, FLI1, EPAS1, ZNF148, BBX, NCOA1, MYBL1, ZEB1, ZNF423, ZNF292, ZBTB49, SMARCE1, THAP12, ZNF322, ZNF536, ZBTB41, KLF7, ZNF277, ADNP, ZFAT, FOXN3, NFAT5, PRDM10, TERF1, ZXDC, SFPQ, FOXP2, GRHL1, ARID1B, HSF2, TFE3, ZFP3, MZF1, ZFP64, CAMTA2, ZNF76, ZNF570, TOX, ZNFX1, SATB2

Column: CTM2-12-e886-s009.xlsx-Human-Regulatory_Gene
Genes (134): JUNB, DNAJC1, BACH1, FOSL2, ZBTB7C, CCDC88A, ZNF692, NR3C2, MKX, ZNF385B, SOX5, SUB1, AFF3, NFE2L1, EGR3, FEZF2, BCL11B, ID2, NR4A2, ARID3A, TEAD1, ZNF83, SON, ZNF281, ZFHX3, RARB, NR4A3, ESR1, ZEB2, ZBTB16, HOPX, PHB1, EGR4, BACH2, NR3C1, ZEB1, BMAL2, RUNX1, RORA, SOX6, ZBTB18, ST18, MESP1, BCL6, NEUROD2, ARNT2, THRA, ESR2, GTF2IRD2B, FOXP1, ZNF483, EGR1, MYT1, BNC2, ZNF264, NPAS3, SNAI3, ARID5B, HEY1, CUX1, ZNF697, GLIS3, RUNX2, ZNF704, ZNF302, MEIS2, ZNF462, TSHZ2, RFX4, HES1, ETV1, SETBP1, ZNF565, ZNF98, HIVEP1, MEF2A, ETS2, NEUROD6, NR2F6, RORB, POU6F2, MYT1L, PLAGL1, CSRNP3, DACH1, ESRRG, BCL11A, ZNF608, ZNF536, PBX1, JUND, ZBTB20, ZFHX2, BARX2, GTF2IRD2, SOHLH1, TSHZ1, L3MBTL4, HIVEP3, ERG, NFIB, NFIA, LCORL, CUX2, TWIST2, MITF, TRPS1, TSHZ3, ZNF2, FOXP2, RFX3, THRB, SMAD3, FOS, TCF4, HIVEP2, MEF2D, ATF4, ZNF331, ATF3, NR4A1, SATB2, FOXO1, TOX, STAT4, HES4, PURA, KLF12, ZNF540, MEF2C, NPAS4, ONECUT2, ZFPM2, TCF12
